Paper: PMC4674169
Gene lists read by software from the paper's tables and supplementary files (Rummagene). Names were converted to human gene symbols, whatever the organism studied; row order is not kept.

Column: 10.2203_dose-response.14-058.Velegzhaninov.nxml--Name
Caption: primers used in this study were taken from literature sources and are presented in **Table 1**  Summary of genes analyzed in this study, qPCR primer sequences and references for primers and for their modulation in response to irradiationDDB2XPCRAD52APEX1GSRTXNCDKN1AIER5PCNACCNG1CCNG2CCNE1GADD45αBBC3TNFSF10BAXMDM2EGR1DUSP1ATF3c-FOSPBP74GAPDHACTB
Genes (22): ACTB, APEX1, ATF3, BAX, BBC3, CCNE1, CCNG1, CCNG2, CDKN1A, DDB2, DUSP1, EGR1, GAPDH, GSR, HSPA9, IER5, MDM2, PCNA, RAD52, TNFSF10, TXN, XPC
